Paper: PMC6645694
Source: Rummagene, which extracts columns of genes from supplementary tables. Genes are given as human symbols even where the study used another organism, and not in the table's order.

Column: ndt-15-2003.nxml--Gene
Caption: dementia with Lewy bodies, or prion diseases was carried out on the sequencing data (**Table S1**)  Mutations, found in the patient by 100 gene panel analysisABCA7G1527AALS2ATP13A2ATXN2BACE1BST1R145QCD33V294LCR1T2060ST2419ACSF1RCTNNA3DSG2EPHA1V160AFBXO7GAB2GIGYF2LAMP3LRP6LRRK2P755LR1398HM2397TMAPTMS4A4AMTHFD1LNME8NOTCH3OPTNPRNPPTK2BPTPRDRIN3SETXI2587VT1855AF1152CA660GSIGMAR1SORL1Q1074EV1967ISPG11SYT11TM2D3TMEM106B
Genes (35): ABCA7, ALS2, ATP13A2, ATXN2, BACE1, BST1, CD33, CR1, CSF1R, CTNNA3, DSG2, EPHA1, FBXO7, GAB2, GIGYF2, LAMP3, LRP6, LRRK2, MAPT, MS4A4A, MTHFD1L, NME8, NOTCH3, OPTN, PRNP, PTK2B, PTPRD, RIN3, SETX, SIGMAR1, SORL1, SPG11, SYT11, TM2D3, TMEM106B
